Paper: PMC9792896
Source: Rummagene, which extracts columns of genes from supplementary tables. Genes are given as human symbols even where the study used another organism, and not in the table's order.

Column: mmc7.xlsx-Sheet1-Unnamed_0; mmc7.xlsx-Sheet1-Unnamed_1
Caption: Hp Nanostring
Genes (747): ABAT, ABL1, ACHE, ACIN1, ACTN1, ACVRL1, ADAM10, ADCY5, ADCY8, ADCY9, ADCYAP1, ADORA1, ADORA2A, ADRA2A, ADRB2, AGER, AIF1, AKT1, AKT1S1, AKT2, AKT3, ALDH1L1, AMIGO1, AMPH, ANG, ANGPT2, AP1S1, AP2A2, AP2B1, AP3M2, AP3S1, AP4S1, APAF1, APC, APOE, APP, AQP4, ARC, ARHGAP44, ARHGEF10, ARRB2, ARSA, ATCAY, ATF4, ATF6, ATG5, ATM, ATP13A2, ATP2B3, ATP6V0C, ATP6V0D1, ATP6V0E1, ATP6V0E2, ATP6V1A, ATP6V1D, ATP6V1E1, ATP6V1G2, ATP6V1H, ATP7A, ATP8A2, ATRN, ATXN2, ATXN3, ATXN7, AVP, AXIN2, B4GALT6, BACE1, BAD, BAX, BCAS1, BCAS2, BCHE, BCL2, BCL2L1, BDNF, BECN1, BID, BNIP3, BRMS1L, C1QA, C1QB, C1QC, C3, C4A, C6, CAB39, CACNA1A, CACNA1B, CACNA1C, CACNA1D, CACNA1F, CACNA1S, CACNB2, CACNB4, CADM3, CADPS, CALB1, CALB2, CALM1, CAMK2B, CAMK2D, CAMK2G, CAMK4, CASP1, CASP3, CASP6, CASP7, CASP8, CASP9, CAST, CCK, CCL5, CCND1, CCNH, CCR2, CCR5, CCS, CD14, CD33, CD34, CD4, CD40, CD44, CD68, CD8A, CD9, CDC27, CDC40, CDK2, CDK5, CDK5R1, CDK5RAP3, CDK7, CDKN1A, CDS1, CERS1, CERS2, CERS4, CERS6, CHAT, CHD4, CHL1, CHMP2B, CHRM5, CHRNA7, CHRNB2, CLDN15, CLDN5, CLN3, CLN8, CLU, CNKSR2, CNR1, CNTF, CNTN1, CNTN4, CNTNAP1, CNTNAP2, COL4A1, COL4A2, COMT, CP, CPLX1, CPT1B, CREB1, CREBBP, CRH, CRTC2, CSF1, CSF1R, CSF2RB, CSPG4, CTNNB1, CTNS, CTSE, CUL1, CUL2, CUL3, CX3CL1, CX3CR1, CXCL10, CXCL11, CXCL12, CXCL16, CXCR4, CXXC1, CYBB, CYCS, CYP4X1, DAGLA, DBH, DCX, DDC, DDIT3, DDX23, DES, DGKB, DGKE, DLAT, DLD, DLG3, DLG4, DLGAP1, DLL4, DLX1, DLX2, DNAH1, DNAJA2, DNM1L, DNM2, DOT1L, DRD1, DRD2, DRD4, EFNA1, EFNA5, EFNB3, EFR3A, EGF, EGFL7, EGFR, EGR1, EGR2, EHMT1, EIF2S1, EMCN, EMP2, ENG, ENTPD2, ENTPD4, EP300, EPHA2, EPHA3, EPHA4, EPHA5, EPHA6, EPHA7, EPO, ERBB3, ERG, ERLEC1, ESAM, F2, FA2H, FAS, FASLG, FGF12, FGF14, FGF2, FLT1, FLT4, FMR1, FN1, FOS, FRMPD4, FUS, FXN, FYN, GAA, GABRA1, GABRA4, GABRB2, GABRB3, GABRG2, GABRP, GABRR1, GABRR3, GAD1, GAD2, GAL3ST1, GALC, GATA2, GBA1, GDNF, GDPD2, GFAP, GFPT1, GGA1, GGT1, GJB1, GLRB, GLS, GNAI1, GNAI2, GNAI3, GNAO1, GNAQ, GNB5, GNG2, GNGT1, GNPTAB, GNPTG, GPD1L, GPR37, GPR4, GPR84, GPRASP1, GRIA1, GRIA2, GRIA3, GRIA4, GRIK2, GRIN1, GRIN2A, GRIN2B, GRIN2C, GRIN2D, GRIN3B, GRM1, GRM2, GRM5, GRM8, GRN, GSK3B, GSN, GSR, GSS, GSTP1, GTF2A1, GTF2B, GTF2H1, GTF2H3, GTF2IRD1, GUCY1B1, GUSB, HAP1, HCN1, HDAC1, HDAC2, HDAC6, HDAC7, HEXB, HGF, HIF1A, HMGB1, HMOX1, HNRNPM, HOMER1, HPGDS, HRAS, HSPB1, HTR1A, HTR5A, HTRA2, HTT, HYCC1, ICAM1, ICAM2, IDE, IDH1, IGF1, IGF1R, IKBKB, IL10, IL10RA, IL13RA1, IL15RA, IL1B, IL1R1, IL4R, IL6, IL6R, INA, INHBB, INPP4A, INPP5F, INSR, IPCEF1, IRF8, ISLR2, ITGA5, ITGA7, ITGAL, ITGAM, ITGAX, ITPR1, ITPR2, ITPR3, JAM3, JUN, KATNA1, KCNA1, KCNB1, KCNJ10, KEAP1, KEL, KIF3A, KLK6, KRAS, L1CAM, LAMA2, LAMB2, LAMP1, LCLAT1, LDHC, LIF, LMNA, LOX, LPAR1, LPO, LRP1, LRRC25, LRRC4, LRRK2, LSM2, LSM7, LSR, LTBR, LYPLA1, MAG, MAGEE1, MAL, MAN2B1, MAP2, MAP2K1, MAP2K2, MAPK1, MAPK10, MAPK3, MAPK8, MAPK9, MAPKAPK2, MAPT, MARCO, MBP, MEAF6, MECP2, MFN2, MGMT, MMP12, MMP14, MMP16, MMP19, MMP2, MMP24, MMP9, MMRN2, MNAT1, MOG, MPZ, MSN, MTA1, MTA2, MTHFR, MTOR, MUTYH, MYC, MYCT1, MYD88, MYH10, MYRF, NAGLU, NAPSA, NCAM1, NCF1, NEFH, NEFL, NEGR1, NELFA, NELL2, NEO1, NES, NF1, NFE2L2, NFKBIA, NFKBIB, NGF, NGFR, NINJ2, NKX6-2, NLRP3, NMB, NME5, NMNAT2, NOL3, NOS1, NOS2, NOS3, NOSTRIN, NOTCH1, NOTCH3, NOTCH4, NOVA1, NPAS4, NPC1, NPC2, NPTN, NPY, NQO1, NR1I4, NR4A2, NRG1, NRXN1, NSF, NTF3, NTNG1, NTRK1, NTS, NUCLEOLIN, NWD1, OLFM3, OLIG2, OPA1, OPTN, OSMR, OXR1, P2RX4, P2RX7, P2RY12, PAH, PAK1, PALM, PARK7, PARP1, PCNA, PCSK2, PDE1B, PDE4D, PDGFRB, PDPK1, PECAM1, PFN1, PGAM1, PGK1, PHF19, PHF2, PHF21A, PIK3CA, PIK3CB, PIK3R1, PINK1, PKN1, PLA2G2A, PLA2G2E, PLA2G2F, PLA2G4A, PLA2G4B, PLA2G4C, PLA2G4D, PLA2G4E, PLA2G4F, PLA2G6, PLAAT3, PLCB1, PLCB2, PLCB3, PLCB4, PLCL2, PLEKHO2, PLLP, PLS1, PLXNB3, PLXNC1, PMP22, PNKD, POLR1F, POLR2B, POLR2H, POLR2J, POLR2K, POLR2L, PPARGC1A, PPM1L, PPP2CA, PPP2R5C, PPP2R5E, PPP3CA, PPP3CB, PPP3CC, PPT1, PQBP1, PRF1, PRKAA2, PRKACA, PRKACB, PRKCA, PRKCB, PRKCE, PRKCG, PRKCQ, PRKCSH, PRKN, PRL, PRNP, PRPF3, PRPF31, PSEN1, PSEN2, PSMB8, PSMB9, PTDSS1, PTDSS2, PTEN, PTGS2, PTPRN2, PTPRR, PVALB, RAB2A, RAB3A, RAB3C, RAC1, RAD23B, RAF1, RAN, RAPGEF2, RASGRP1, RDX, RELA, RET, RHOA, RIMS1, RING1, RIT2, RRAS, RTN4, RYR1, RYR2, RYR3, S100B, SART1, SCAMP2, SCN1A, SCN2A, SEC23A, SF3A2, SF3B2, SF3B4, SGPL1, SH3TC2, SHANK2, SHH, SIRT1, SIRT2, SIRT7, SLA, SLC11A1, SLC12A5, SLC17A6, SLC18A2, SLC18A3, SLC1A1, SLC1A2, SLC2A1, SLC32A1, SLC4A10, SLC6A3, SLC6A4, SLC8A1, SLC9A6, SLU7, SMN1, SMPD4, SMYD1, SNAP91, SNCA, SNCAIP, SNCB, SNRPA, SOD1, SOD2, SORCS3, SORL1, SOX10, SOX9, SP1, SP100, SPAST, SPI1, SPTBN2, SQSTM1, SRC, SRI, SRSF4, STAB1, STAMBPL1, STAT1, STAT3, STX1A, STX1B, STX2, SUCLA2, SYNJ1, SYT1, SYT13, SYT4, SYT7, TAF10, TAF4, TAF4B, TAF6L, TAF9, TARDBP, TBP, TBPL1, TBR1, TCERG1, TCIRG1, TCN1, TENM2, TFAM, TGFB1, TGFBR2, TH, THY1, TIE1, TLR2, TLR4, TMEM119, TNC, TNF, TNFRSF10B, TNFRSF11B, TNFRSF12A, TNFRSF1A, TNFRSF1B, TNR, TOR1A, TP53, TPM1, TRADD, TREM1, TREM2, TRIM28, TRIM37, TRPM2, TRPV1, TSPO, TXNL1, U2AF2, UBE2K, UBE2N, UBE3A, UBQLN1, UCHL1, UGCG, UNC13A, USP21, USP30, VCP, VEGFA, VIP, WFS1, XAB2, XBP1, XIAP, XK
